Source: Rummagene, which extracts columns of genes from supplementary tables. Genes are given as human symbols even where the study used another organism, and not in the table's order.

Genes (6): DMP1 DSPP RUNX2 GAPDH VEGFA KDR
Column: 12967_2024_4863_MOESM4_ESM.docx-0-Primers

Paper: PMC10790489
